Gene lists read by software from the paper's tables and supplementary files (Rummagene). Names were converted to human gene symbols, whatever the organism studied; row order is not kept.

Genes (126): DPYSL4 IGFBP7 SPANXA2 PAPPA FLNC MN1 HTRA1 KYNU CCDC80 UPP1 ABCC2 EEF1A2 ZYX FBXO32 FNDC3A CES1 CGB1 RAP1GAP SNAI2 TUBB2B DKK1 CHMP2B FHL2 CGB5 AMHR2 ALDH3A1 PODXL PDGFC DHRS2 FAM107B SLC22A4 RFTN1 EFEMP1 KRT8 SRPX COL22A1 C5 SPANXB1 PMEPA1 TGM2 IL32 ERRFI1 FXYD2 PPFIBP2 CXCL8 DKK3 LARP6 TP53INP1 KCNG1 ELF3 MT1A JARID2 IL11 ACKR3 ACTA2 FXYD5 SPOCK1 GDF15 EPHB1 GAL DYNLT3 BIRC3 THBS1 EFHD2 LYPD1 MXRA7 RAB11FIP1 NPTX1 MRPL24 COL4A2 SIK1 TGFBI SDC1 FRMD6 SLN GPX2 TFAP2C ANGPTL4 PMP22 PFKFB4 PRSS23 EVA1A STC1 CSRNP1 DBNDD2 ADAM19 B4GALT4 FLRT2 MT2A PDXK CEACAM6 CD70 TMCO1 TIMP4 PLSCR3 TGFBR3 H2BC5 SCG5 TIMP2 CYB5A TPM4 COL5A1 GLIPR1 AKR1C4 SULF2 GCLC SERPINE1 INHBB FOXS1 FOXD1 TAGLN NLRP1 H2BC12 COL4A1 GLIPR2 CRIP2 ADM AKR1C2 LFNG CDH2 TPM2 ALOX5AP SLC16A3 AGR2 CTXN1 ARHGDIB
Column: 41467_2017_859_MOESM6_ESM.xlsx-FOLD_CHANGE_1_5_ATG-Unnamed_1
Caption: gene expression analysis of A549 cells after RNAi against core autophagy genes ATG5 or ULK**1**  Supplementary Data 1

Genes (346): ADORA1 ABCC2 TMEM98 ILK ADIPOR1 NPC2 FOXD1 DHRS7 PLSCR3 C5 TNNT1 PRDM1 DDB2 ERGIC3 GPRC5A RUMY1 RTL8C PTPN2 CTXN1 RASEF PTHLH ARL16 NFIL3 RNF115 NSUN3 TSPYL1 PDGFC TTC1 APEH FYTTD1 RPS15 SCGB3A2 KHDC1 MCM7 MCM8 SRPX NLRP1 EIF3C RAB3IL1 CORO2B APH1B SQSTM1 CCNYL1 BIN1 HYLS1 CAMK2D APOBEC3B ADM ICMT SNAI2 RAB13 GULP1 TBC1D2 ADSS1 ALPL TGFBI NOTCH3 ACSF2 FHOD3 GPR87 DBN1 KIFAP3 TMEM44 NIF3L1 ESPL1 UROD DOCK5 YPEL2 ECT2 CEACAM1 BEND6 FMNL3 DGKD KCTD3 RAB10 CDH2 SOX4 PPP2CA MTUS1 ZFP36L1 SDC1 WDFY3 RUMY2 AGFG2 INPP1 UPP1 NPEPL1 AJUBA H2BC5 TUBB2B UBE2C SEMA3C TMC5 NR0B1 PAICS DCP2 PABPC4L MAGED1 QPCT TXNRD1 PHTF1 FOXP1 UBTD1 ALDH6A1 RUMY4 MTA2 EMC4 CRMP1 ABCC1 POPDC1 IGFBP7 CRIP2 PLAAT4 ABHD3 IFI35 DIXDC1 ZNF326 MAP3K7 SKP2 CAST CD55 CYP4F3 RFTN1 EGLN1 EXOC6 SPRY1 IFIT3 PCBP4 SLC39A11 ADAM19 GOLGA7 MSN FLNC SPAG1 ATAD2 ALOX5AP CTSV DKK3 NNT TGFBR3 SLC4A11 TMEM160 CAPNS1 PPP1R14B LIG3 GLIPR2 CD70 CLMP SEPHS2 NEIL3 RTN4IP1 VGLL4 CNKSR3 COL4A1 MCM10 SLC39A10 METRNL BOLA1 TNFAIP8 PTTG1 CGN ERRFI1 SH3BGRL ZDHHC16 DNAJB14 TANC2 C4A AMHR2 COL5A1 LSP1 E2F2 TMED2 CEP70 YWHAZ PBK MYEOV CHMP2B STIM2 PGD EMG1 TSEN54 NUAK1 THY1 RASA1 RFC4 ARRB2 ALDH3A2 ACTA2 PCDHB5 CHAF1B APOH CCDC80 FEN1 OMA1 ZNF529 SCFD1 HSPA1A CYB5A MBOAT2 PCDHB2 SPATA18 LRRC8D GCLC TEAD4 KCNG1 VAMP3 GSPT1 CRTAP TAGLN SLC25A6 MYLIP NAPB ANO6 CTHRC1 ZBED1 JARID2 EML1 TFAP2C PARVA BCHE RAP1GAP TRIM47 TBCE H3-3A COPS5 ATOX1 DSE RPRD1A FURIN GRIN3B NUMB APLP2 NDC1 CDC25B DACT3 FYB1 PAPLN UQCR10 FSTL1 FERMT2 NDST1 SPHK1 TCEA1 SH2D5 ACYP1 PARP8 ELF3 MDK GALNT9 RHPN2 FAM120A ARHGEF6 ELK3 EXOSC9 UBQLN1 IDH3B TSPAN6 DDA1 DENND11 HBQ1 SMAD3 HSPA1B BNC2 SHPK GOLPH3L CGB5 EBNA1BP2 MEGF6 RPL15 ZFP36 PTPN3 CD9 MAMDC2 MBOAT1 CETN3 A4GALT MCRIP1 VANGL2 DUSP14 EVA1A FBXO32 YIPF6 STXBP5 TBC1D31 MELK TGM2 SIRT1 TFIP11 SNX25 TSPAN5 SLC22A4 CSF2RA MEX3B PPFIBP2 ZC3HC1 TIMP2 ADORA2A SYNJ2BP NGLY1 ANGPTL4 GATC CYP4F12 MSRB3 PMEPA1 PLS1 VLDLR TCF4 ATP7A TPM2 IL15 HSD3B7 GPAA1 PTPN13 SMTN AP1G1 FHL2 PARD6B YBX3 SESN1 NOP53 GMPS CPQ FAM20B STC1 PSMC3IP IFI27L2 MXRA7 NCKAP5 MAP1LC3B ANXA2 FNDC3A SCG5 CABLES1 CENPA IL32 GAL3ST1 SAP30L MSH3 MAN2B2 PDK3 NR5A2 USP3 FA2H NHS BMAL1 NDRG4
Column: 41467_2017_859_MOESM6_ESM.xlsx-FDR_0_1_ATG_RNAi-Unnamed_1
Caption: gene expression analysis of A549 cells after RNAi against core autophagy genes ATG5 or ULK**1**  Supplementary Data 1

Genes (1539): MTG1 FBXW7 TCP1 SLC25A23 HAUS6 CDKN1A BICRAL CSGALNACT1 ELMOD2 IQCK BEX4 AGTR1 APP KIAA0232 HSP90AB1 DCTN5 MSH6 RBL1 RBM46 GMCL1 UAP1 MT1F MKNK2 XAGE1B GLIS3 ZFP36 PCDHB2 LRRC8D GLIPR2 SMAD6 DPH2 FEN1 TCEAL9 QTGAL SMAP1 MRPS21 CAPRIN1 SLC47A1 APLP2 BRI3BP SPATA18 GCSH CSRNP1 CDC42EP2 PRR11 PREP THOC1 SGF29 FAM174A CIAO1 ATPAF1 UNC93B1 HADH VRK1 PDSS1 MCM2 LIN54 MT1X ZMYND19 APOBEC3F MCM3 PPP4R4 TFAP2A SARS2 TLCD4 KNTC1 RFTN1 LPXN RBBP8 HMGA2 KCNMA1 PIGW POLG2 TNS3 RDM1 H2AC6 SCPEP1 ZNF467 TADA2A PASK DTL ATP5MC2 AKAP17A TERF2IP EEF2KMT SNW1 CRYZL1 PRMT5 TRIM47 GCLM ARPC2 THBS1 AIMP2 SHROOM3 FLNC TICAM2 UBR7 PPP2CA ZNF217 SLC16A3 ATOSA TMEM184B BHLHE40 CCDC121 SPPL2A IFT52 CTDSPL HMGB2 MPP4 MRPL24 RPS6KB2 ABHD17B PCCB CSRP1 GABARAPL1 URGCP CD82 DCAF13 FECH COMMD6 INVS CSNK1G1 MBTPS1 SERTAD1 EPAS1 ENOSF1 B3GALT6 HSD17B8 PPP1R21 MYD88 UGGT2 SPIC HDHD5 PSMA4 MAP1LC3A CLDND2 UNC119 DTX2 LGMN IMPDH2 ZNF789 HBEGF VPS37B SCAMP1 HACL1 UBE2D4 NUDCD3 HLA-C ANKRD29 KDM3A AKAP13 PMF1 ZNF823 ARID1A AP1G1 DDAH1 APAF1 PSMC5 ENO3 ABHD11 SRBD1 WDR1 TSC1 MYO1B ST7 LIAS HHEX PRDX5 NAA16 SRPK1 KIF20B CCNB2 CHCHD3 C5 SASH1 KPNA2 CAPN12 ILK CHRNA9 MOSPD3 HMMR RANBP1 POGLUT3 DLGAP5 GMNN NUP37 MRPS22 NME3 PLS1 HAT1 DCTPP1 CALY SAR1B CAMK2D CPNE4 SLC36A1 GBP2 MAML1 TM9SF2 SERTAD3 TMEM70 PSAP MRPS28 ABCC5 APIP SLC10A3 MACROH2A1 NUP35 CNN2 DEPDC1B CGB8 XYLT1 SESN1 RUMY1 HSD17B14 RAB12 AGPAT1 KLHL15 CPQ TMEM214 TP53I3 PPM1H BBS9 PDRG1 SDHAF3 NT5DC1 NUTF2 ANXA13 HELLS SH3KBP1 IL11 IMPA2 ADIPOR1 TOR1AIP2 CDK5RAP2 SLC25A51 PHF20L1 GAL3ST1 CCDC34 PCNA MTIF2 RUMY4 NGDN PLAT PHF3 TRIM32 CDC45 PCGF5 LGALS7 MINAR1 KLF6 LDAF1 DKK3 CRELD2 SH3BP5L AAMP RIN2 POPDC1 ATP1B3 CEP78 FNDC3A ACSF2 APOBEC3B PA2G4 PLSCR3 ELOA E2F8 H2AJ PTPRK ARRB2 DUSP11 EFEMP1 ITPRIP ACTG2 CAST SLC37A4 TMEM170B P4HTM BTBD1 CRBN HACL2 TTPAL PNN LGALS1 RHBDD2 MIDN COX20 SEC61G ATG5 KCTD11 SIL1 NTHL1 CCDC93 NDUFV3 SMC6 HNRNPC DNAJB4 MEGF6 SLC8B1 DNAJB14 CRIP2 ADNP MAGEH1 MYEOV USP13 CDK2AP2 YAF2 F8A1 CDC50A MED1 CBY3 SON KLHDC4 ACYP1 UBE3D ARRDC3 ZNF511 ATG4A EXOSC8 RFESD SLC20A1 GCLC SLC3A1 NABP1 SLC2A6 ADAMTS6 RAB26 GREM1 CENPU CUTC GALR2 COQ3 CRIPT LARP6 CRELD1 ATXN1 PIGF RHOT1 HNRNPD LAMA3 KBTBD8 BMPER SRPX EIF1AX SLC6A2 ERCC1 KIF27 HMBS RCN2 EIF4EBP2 NR2C1 OXSR1 WDHD1 INSM1 IER3 TAF10 VLDLR DACT1 CLC ANKRD13A MPC1 COQ2 ING2 MRPL23 SLTM RAB3GAP1 RAB5B DUT TKT EEF1E1 BCAR3 ANGEL2 NUP155 TMEM14C RGMB MSRB3 TGFBR2 EID3 CETN3 RCCD1 S100A13 GPR137B PRIMPOL NOAZFP ARF1 SGK1 LEPR RGPD8 ABCG2 FHOD3 VCPIP1 BIVM NARS2 RPL37 DDX24 SERBP1 PITX1 RSRC1 NUF2 YWHAZ ADAM10 NFE2L3 DSN1 GBA1 NUCLEOLIN RNASEH2A CHEK1 TFG TRPC4AP TMEM14B VCAN SEC22C POLR1E IL15 PHYH CCDC18 MT1G ZC3H10 IFNE ERI2 ASB6 EXOSC3 TMPO TRIP13 FOXN3 GPSM1 CABLES1 ARL4A CD302 PRKCQ SLC33A1 KRR1 ULBP2 RAD54L FAM117B LRRC1 PCBD1 OAT VDR CCDC88A GLIPR1 FRYL LDLRAD3 H2AZ2 ANKRD50 SMC3 CD81 GOSR2 BBS7 NUFIP1 CKAP4 IFI16 SEPTIN10 JAZF1 POLR3K PEA15 ZNF266 MT1A FDXACB1 ANKRD16 ITGB3BP TPM2 SYT1 AKR1C4 TINF2 NUSAP1 HMGN2 NRIP3 SDC1 BTG2 H2BC5 CENPA KCNG1 DHRS7 TMEM185B SYPL1 VPS4B PSME3 BEND7 SEC13 PAICS ITM2B SEH1L CDC25C IPO9 GTF2B TRAK1 TMEM92 DNAJB2 CPSF3 SUZ12 CYP4F3 DDX54 THAP7 TMX3 ATP6V1D FANCI BTN2A1 ING1 TSPAN10 TIPIN MRPL58 TRAPPC5 RBBP9 SF3A1 COL4A2 OIP5 LRR1 PDS5B TRIM59 FAM177A1 ABCF2 ABCE1 ISOC1 SC5D RABAC1 MSN DGKD CERCAM ATOX1 SLC25A10 PXN SLBP OLFML2A CISD1 PCLAF SERPINE2 SCD5 ARF4 DPCD KCTD3 WDSUB1 COPE SLC25A4 FBXL12 NCAPG SULT1A3 CENPK IDS SKIC2 PMS1 HLA-DMB AEBP2 METTL3 PRKAB2 CLYBL RPS6KA5 NRDC MRE11 LHX2 ZC3H14 NFE2L1 NSL1 GSR CYP26B1 VCL TUT4 NDEL1 ZNF280B CDC6 RBM17 FXYD5 DBP KCNK12 BNC2 COPZ2 USP3 HYLS1 MAMLD1 ZNF280A EBNA1BP2 PSMG1 MR1 MELK INPP1 PMAIP1 NHP2 CLN8 PBK APEX1 DPYSL4 MYH9 SPA17 CHAMP1 AVL9 STRBP ICE2 H2BC11 CCNYL1 RFC3 BCL2L11 TIPE3 PRPS2 HOXC6 PRIM1 P3H2 ZMYM4 PTPRR CHEK2 H4C8 TXNDC12 ZBED2 SH3PXD2B STX12 RBM25 PLOD1 STK32B PRMT3 ORC2 ITGB3 MFAP3 DEPDC1 PDIA5 SCYL1 TXNL4A KCNK6 PALS1 BIN1 FAM43A DAAM1 BCL11A HMGB1 FKBP10 ZRANB2 GNB2 UBE2D2 DBNDD2 TMEM80 PDLIM5 PPM1B ZCCHC14 DEDD SULT1A4 OTUD4 OLFM1 MTCP1 PLAUR NBN MAP7D1 NOP56 DIXDC1 RHPN2 RPS7 APOM ZNF326 RPL12 TARDBP FAM3A CEP63 OPTN PPID CLCN7 RNASEH2B HECTD3 DERL2 METAP2 CSE1L MND1 FAM3C CPAP MAMDC2 KTI12 CGB1 WDR12 STXBP5 ZHX2 ZBTB44 DENND2B RAI14 MRPS18B RBBP7 NUP88 RNFT2 TPST1 RELB TMEM123 TSPYL2 TMEM59 CDC7 LSM12 LAMB2 STMN1 SRFBP1 PSMA2 SH3BGRL3 WDR62 FOXK1 RIF1 CLMP AMHR2 KIF1B ATP6V0D1 PBLD SYK FPGS OMA1 FST CEMIP2 STK3 TMEM87B UST SPCS3 PARVA GATM RBM12 KLHL24 SNAI2 G3BP2 SLC6A15 ANKRD30A CDC34 CYB5R1 FOXRED2 SERINC3 MMGT1 GEMIN5 RIMKLB ANGPTL4 LYAR SEC61A1 FANCB NUP50 RMI1 GBP1 EIF2S2 BPGM THOC2 TGM2 LAMP1 KATNAL1 NAGK DNAJB11 USP14 MYADM FOSB NCDN HOXA13 ATF2 P4HA2 EZH2 HNRNPU METTL6 TMX2 RNF115 RECK OCIAD2 HDX TP63 ZNF507 ATP1A1 VOPP1 BTG3 KCMF1 TMEM191B FUBP1 MATR3 CAPN2 TMEM134 MMUT GKAP1 RFC2 INPPL1 HLA-E CDC25B OSTC SMIM11 ATOSB VASP RHOC EXTL2 CIRSR ARHGAP31 DNAJC3 ING5 AK1 BIRC3 ADD3 DBNDD1 SGCD FOXD1 CD58 EDEM3 NEU1 MT2A COL4A1 GOLGB1 AR KCNN4 QKI CAP1 RASGRP3 CCDC138 SIK3 SH2D5 ACOT1 SMC2 MED7 YIF1B MYO1C MSRB2 TUBB6 DUSP14 SAP30BP VANGL2 LRRC58 FAM89B NOL12 HLA-F ACSM3 HAGHL SUCLG2 CPSF6 EEF1B2 UBXN11 E2F2 ITPKB TMEM98 GRB14 HAUS1 IRX3 CD151 EXTL3 SLC25A6 PAIP1 RRM1 HPRT1 LRP10 ZMYM1 NSDHL SPOCD1 DCLK2 SELENOK MRPL54 TUBG1 ARMC7 MCM7 DHRS2 IQCB1 HDLBP JUP MAP4K2 PSMC3IP MBOAT2 P3H3 XAGE1A LPGAT1 TRAPPC1 FANCL BCCIP LARP1B FAM81A FOXL2 UPK1B SOWAHC CCDC14 LAMC2 KLRG1 SDF2 GPR87 ARPC4 RBBP4 CTDP1 ACTL6A SPAST ANAPC7 ACSL4 CNKSR3 SNX5 DEPTOR EHBP1 TMED3 ZNHIT1 FXR1 RPL36A PARD6B UBE2T MNS1 DCK MMP10 TNC GPX4 TNFRSF10D ZNF318 NTRK1 ELF3 ATP5PD DNAJB12 EXOC7 PRAME NUP107 STX5 WNT5B OSGEPL1 PPP1R18 STARD10 DIMT1 SLC39A6 ACTA2 TAPBP CAV2 HPGD PAPLN ZNF75D GIT1 HNRNPH1 SSB ADSL DYRK3 ADM WSB2 TMED9 NOC3L MYO5B FHOD1 SFMBT1 HJURP PALLD UPF3A NNT ZNF579 MAP3K1 SLAMF9 AJUBA KIAA1958 MCRS1 PPFIBP1 BIRC7 WRNIP1 TUT7 SEC22B USP33 NSF MRPL40 PARP12 AGMO ARSD IDH3B SASS6 TTC9C YIPF4 CSNK1A1 INSL4 VGLL4 TAGLN F2RL1 HACD2 NFIL3 MAX GUK1 FOXO4 BRD7 GCM1 MRI1 NPHP3 SULT2B1 ECT2 FAM111B PFAS TBC1D31 TANC2 IFI6 SIK1 PHC2 ANKRD28 R3HDM1 CHIC2 TBC1D19 PDE3B CENPM DNA2 WDR41 PCSK1N ZFYVE19 SGO1 ABLIM3 U2AF2 AARS1 TMEM59L CKAP2 SMAGP CHST7 TBC1D17 NASP CREB3 NFE2L2 POLD3 DGKG CENPH ITGA2 ANKRD12 CORO2B CERT1 FHL2 AFP PSMG4 CMTM8 MORF4L2 WDR4 CHRNA5 FBXL18 MSRA PCM1 DGCR6 PSRC1 EXOC6 FAR1 ADAM19 SIAH2 TIPE1 TRAP1 GNL3L SHMT1 MID1 CCT8 TYSND1 DYNC2I2 GALNT9 DAP SH3GLB1 EXOSC10 TNFAIP8 TSPAN9 CD99 KCTD20 PAM ATL1 KDSR PPP1R3C TPD52 EVI5L SYNJ2 DCTN3 PTHLH SERPINE1 MCL1 LRCH4 ANXA2 TSPAN17 GRIN3B AURKA CHD9 NR2C2AP HIP1 SARNP TOLLIP AKR1B15 PSMG2 SOX2 RMDN1 ARHGEF6 ANPEP THOC6 FBXO4 PTGES2 CGB7 PIK3C2A UBE2C SLC25A44 PCBP4 CD44 SRSF3 SOX7 UNC45A PPP2R2A SERPINB8 FBXO32 TAP1 S100A11 PPIAL4A BOLA2 SELENOS NUDCD2 ZNF580 TNFSF9 MIX23 SEL1L3 DDIT4L PRKAA1 SNRPA WDR45 SPHK1 DCLRE1A RFC5 DCAKD UGP2 TOP2A GNPTG MLH1 TMEM97 RAB3IP F2R MANF ZNF219 RGS3 S100A16 TMEM64 CAND1 NPC2 SSX2IP TRIM6 TMEM158 CCT7 TMEM154 FIGNL1 NUDT6 YPEL2 ISG15 SENP6 ALDH3A2 ZNF280D FBL SUSD6 CES1 POLQ SLC2A4RG KDM5B ACTR1A DBN1 NKX2-5 RAP1GAP JARID2 TRIM33 PLAU CEP55 CHD2 POLE2 ABCD3 ROPN1L MVP DUSP16 TMBIM1 PAPOLA TMEM9B PSEN1 KLC1 GDI1 IGFLR1 NDC80 SRRM1 MTFR2 BLOC1S2 KLHDC10 CTSV HNRNPH3 ADORA1 GPX1 RETSAT TUBB2A ITCH ECPAS DDR1 HM13 SNAPC3 NSD2 JADE1 EPHB1 MTCH1 GLS TRIM44 SLC4A11 DYNLT2B ITPR2 SRP9 SLF1 PMEPA1 RTL8A CHAF1B ZNF37A ENAH ZC3H12A CBLB FSCN1 ACSL3 XRCC6 PGM2L1 RBM47 RSRC2 PLCL2 LSP1 JMJD6 PLD3 POLA1 H4C5 WTAP GRB10 BCAS1 PSIP1 NSMCE4A RAPH1 CBR4 NAE1 PABIR2 NIF3L1 SNTB2 RUVBL1 CGN CD63 MTRR PSD3 CD59 SFXN4 VAMP4 GINS2 CSTF3 RAP1GDS1 ABCC2 DNAJC21 CHAF1A INTS10 PPFIA1 HAPLN3 TOMM40L GMPS PFKFB4 TNFRSF12A DCUN1D4 PCNX1 TLN1 BDNF BIRC5 SMTN CLP1 SFXN3 FANCC MCM10 SND1 ERCC2 MCM9 PUS7L FBXO11 RPS24 ZYX SCCPDH MED20 RTN4IP1 RALGDS EMG1 CSDE1 L2HGDH SAMD11 ARHGAP11B ATP6V0E1 HECA RRP9 IFFO1 SLC2A3 KLLN PROS1 SEC62 ING3 TCEA1 SVIL ELL2 IMMT PKDCC HAUS8 AHCYL1 GRN DUSP4 RBPMS2 EFNA1 SLC9A1 NET1 NGLY1 PGP FERMT2 ARG2 SPRYD4 ASB3 BACE1 ABCC4 GLTP PRR4 ORMDL3 NEIL3 SLC39A14 VIP MAP7D3 ERCC6L DYNLT3 STAT1 LIN9 ZNF800 RUVBL2 SLC35F3 APOH LRRK1 TENT5C TSNAX SRPRB ALG6 TP53INP2 CNNM3 MDK NR0B1 H2BC21 MCM6 EIF2B1 CEP70 ISYNA1 EEF1AKMT2 ALOX5AP NOL9 H4C3 MYH15 MITD1 ATG4C PPFIBP2 PDLIM7 CEP152 TENT4A MYL6 MRPL33 TPST2 DDA1 LTBP3 MTMR2 NT5E TRIM21 SCNN1A DNAJC4 AAAS RAD54B CCNB1IP1 TRANK1 UBA6 IFNAR2 EXOSC9 G6PD CCNB1 HSP90B1 RRAGA CAPNS1 CNRIP1 BRCA1 ARID2 LARP4 PABPC4L ANKRD37 PGD PKIA FXN PCF11 HNRNPUL1 TCEAL1 USF2 DISP1 CCN1 UNG MAPRE3 MAP2K4 SNTA1 MXD4 DCUN1D3 ZDHHC1 DSTN CNOT7 GART TCF7L2 CORO6 ZBTB47 FRMD8 MTUS1 AP2S1 DCDC2 TCEAL3 TNFAIP1 SETD6 ZNF558 UBR3 TNRC6B IL32 UQCR10 CDH2 KTN1 SOCS2 BACE2 HBP1 RWDD3 LSM14A STC1 DSCC1 CASP3 COL17A1 ANAPC4 TRAPPC2L AKR1C2 CUL4A TSEN2 SH3PXD2A PINK1 OSCP1 HSD17B6 GSTA4 CDKN3 EFCAB14 RPS11 PRKAR1B KCTD2 CEP112 BLM MCM8 PIR HINT1 IFI27L2 TPRG1L RFX5 KHNYN KRT24 TRIM36 APH1A RRS1 THAP1 MYLK RPL29 SMPD1 EPHA4 ATIC G2E3 LCP1 XRCC3 NRSN2 DSE RALGAPB RAB11FIP1 PRSS3 ZBTB14 CMTM3 CSNK2A1 TOM1 ZNF697 CCN2 NICN1 TMEM45A IGFBP7 YIPF2 ALG8 P4HB RFC4 KCTD18 CANT1 TP53INP1 BRIX1 CDCP1 CLIP1 CABLES2 ABL2 CKS2 MRPS33 ADSS2 GRAMD1A ARPC1A ZNF395 PRR13 FGF9 EIF4B DHRS11 HERPUD1 CHAC2 TTC32 KIF11 EDEM1 ZMAT3 COL6A1 GNAS PARP2 DMRTA2 OSGIN1 DEXI IGF2R CEP85 BOK LAMA5 TOMM34 SPP1 TSPO SNRPF CRMP1 GABBR2 MPV17 CENPN EXOSC2 SURF4 ZMYND11 SCG5 BTF3 DAGLA KIF15 NOCT FURIN NEK2 NECAP2 CAMLG RAB23 SHC1 TIMELESS ATP2A2 HDDC2 TMC5 TMEM218 PITPNM1 VAV3 DHFR SLC25A15 CPE PIGO EFHD2 ZCWPW1 GINS4 LSR ITM2C BID TNFRSF10B PLXNA3 BSDC1 ITGA5 CD83 DDX39A RARA KCTD6 MT1E MON2 LIMA1 NEDD4 TTYH3 PAK1IP1 STOML2 PNPT1 NPM3 CYB5R3 ARMCX6 SKAP2 CYP26A1 MAGED1 SKA1 LAMP2 KIFAP3 RPAIN CDC16
Column: 41467_2017_859_MOESM6_ESM.xlsx-FDR_0_1_RELB_RNAi-Unnamed_1
Caption: gene expression analysis of A549 cells after RNAi against core autophagy genes ATG5 or ULK**1**  Supplementary Data 1

Genes (245): F2RL1 SUCLG2 EPAS1 MT1A TOMM34 JUP MYLK FOXD1 PAPLN CDKN3 TP53INP1 GPX4 MMP7 MAP1LC3A SPOCD1 TFAP2A ADAM19 BRIX1 TNC SLC3A1 CTHRC1 MRPL54 TP53I3 COL4A1 SYT1 RUMY4 TSPAN13 ANGPTL4 SH3PXD2A IFI27L2 ANKRD30A ACTG2 DPYSL4 CMTM3 PLAU TAGLN DSE SLC27A2 GLTP PTHLH CNN2 SRPX MLLT11 WIPI1 C5 FRMD6 CD70 BCAR3 ZNF467 RALA BIRC5 EFEMP1 TNFRSF10D CDKN1A BHLHE40 FST ARF4 ACTA2 MAGED1 ACOT2 COL4A5 RAP1GAP CLSTN1 CXXC5 APP NR0B1 RPS7 VCAN PLS3 SURF4 AKR1C4 CES1 GPX1 CAV2 ITGA2 MPC1 CXCL5 BEX4 RPL36A KDELR3 S100A16 FNDC3A PLEK2 ALDH3A1 PEA15 HMMR GLS CCN2 TPRG1L ALOX5AP RND3 TMCO1 FLRT2 ENO3 ILK SHC1 MT2A RTL8C NCAPG MT1X DKK3 LGALS1 KCNK6 ZMAT3 SDC1 RABAC1 MAP1LC3B CSE1L FHL2 GCLC KLF6 FXYD5 PTPRK ARHGDIB ZNF185 BIRC3 GREM1 PODXL MT1G FKBP14 H2BC12 CKAP4 BIN1 SH3KBP1 H2AC18 AKR1B15 PLSCR3 LTBP3 IL32 CXCL8 UBA6 COL4A2 KRT80 EFNA1 CGB1 IQCK SNAI2 GUK1 INHBB CGB5 DCUN1D3 SEC24D CXCL1 COL22A1 VCL TCEAL3 SPHK1 TMEM158 H2BC5 CA12 NT5E OPTN P4HA2 SERPINE2 CEP55 SCG5 CRELD2 PMEPA1 MALL FSCN1 GLIPR1 SERPINE1 AKR1C2 ELF3 DDAH1 PDGFC CCL2 OSGIN1 MSN ABCC4 RHPN2 TIMP2 QPCT PMP22 SLC16A3 LAMC2 MYL6 JARID2 SSBP1 SERP1 CCN1 PDLIM7 SPP1 IL11 SLC2A3 TSPAN10 MCM10 GLIPR2 CCNB1 PIR APLP2 MMD IFFO1 EXT1 FBXO32 CDH2 RBM47 LCP1 SLC20A1 TGFB1I1 ATP6V1D LMTK3 SGK1 STC1 CHST7 ATOSB GRAMD1A TMEM98 TGFBI MT1F ACSL4 PLAUR ALDH3A2 MYH9 TGM2 HERPUD1 CSRNP1 MCM7 NAGK LBH IRX3 DUT LPXN ITGA5 S100A13 DCDC2 S100A11 PPP1R18 RSPO3 HOXC6 IGFBP7 FERMT2 FAM89B CSRP1 TMEM14B PPFIBP2 RAB11FIP1 LSM5 MYO1B COL5A2 ZYX TESC TPM2 THBS1 LGMN
Column: 41467_2017_859_MOESM6_ESM.xlsx-FOLD_CHANGE_1_5_RELB-Unnamed_1
Caption: gene expression analysis of A549 cells after RNAi against core autophagy genes ATG5 or ULK**1**  Supplementary Data 1

Paper: PMC5691083
